Gene lists read by software from the paper's tables and supplementary files (Rummagene). Names were converted to human gene symbols, whatever the organism studied; row order is not kept.

Genes (444): ABCC5 ABCD3 ABCF2 ABHD10 ABHD11 ACACB ACAP1 ACOX1 ACSF3 ACSL6 ACYP1 ADAM15 ADAM17 ADCK2 ADCY7 ADPRM AFF3 AFG2B AHI1 ALOX5AP ALS2 AMT ANKRD36 ANKRD55 ANXA6 AP3S2 APOBR ARHGAP15 ARL17B ARPC1B ASPH ATG16L1 ATG4B ATIC ATP23 ATP5MK B3GNT2 BACH2 BANK1 BAZ2B BCR BEST1 BLK BLOC1S3 BMAL1 BOLA2 BRD7 BTG1 BTN2A2 BTN3A2 C11orf24 C8orf58 CALHM6 CARD8 CARD9 CASP7 CBX3 CCDC107 CCDC167 CCDC50 CCDC66 CCDC69 CCDC88B CCR1 CCR2 CD226 CD3G CD5 CD55 CD6 CD69 CD83 CDC14A CDK2AP1 CEBPZOS CENPM CFLAR CIB1 CISD1 CLCN7 CLN3 CLSTN3 CNOT1 CNOT11 COPB1 COX8A CPEB4 CR1 CSDE1 CSK CTLA4 CTNNB1 CTSC CTSH CXCR2 CYLD CYP4V2 DAP DAP3 DARS1 DAZAP2 DBI DBN1 DCBLD1 DDX17 DDX6 DDX60L DEAF1 DEMA1 DEXI DGKQ DHFR DHRS4L2 DHX58 DLD DNAAF5 DNASE2 DR1 DRC8 DSTN DUS2 DYNLT1 EBPL EIF2A EIF3H EIF5A ELL EML3 ENDOD1 ENO1 ENTPD1 EPS15L1 ERAP2 ERICH1 ERP29 ERVK3-1 EXOC3 FADS1 FADS2 FAM117B FAM234A FAM53B FBXO34 FCER1G FCGRT FCRL3 FIS1 FLVCR1 FLYWCH2 GALC GBA1 GCC2 GDE1 GMEB2 GMPPB GNA12 GNB2 GNLY GPBAR1 GPR146 GPR65 GPX1 GPX4 GRAMD1A GSDMB H4C3 H6PD HAGH HEBP1 HM13 HMGB1 HMGN1 HMGN4 HSPBAP1 HTATIP2 HUS1 IAH1 IFITM3 IFNGR2 IKZF3 IL12RB2 IL18R1 IL2RA IL6 IP6K2 IQGAP1 IRF3 IRF4 IRF7 KCTD10 KDELR2 KGD4 KLF13 KLRD1 KLRG1 KMT5C KRT10 L3MBTL3 LAMB1 LAPTM5 LFNG LGALS9 LIMA1 LIME1 LINS1 LITAF LLGL2 LPIN1 LRRC25 LRRC75A LRRK2 LSP1 M6PR MANBA MAP3K12 MAPK3 MAST3 MAX MCM6 MCMBP MDM2 MDM4 MED29 MED8 MEI1 METRN MGAT1 MIER1 MKRN1 MKRN2 MLF2 MMEL1 MMP24OS MRPL19 MRPL20 MRPL4 MRPL51 MRPS18C MSRA MYADM MZT2A NAAA NAGA NAP1L4 NBN NCF4 NDFIP1 NDUFA6 NDUFB2 NEIL2 NFE2L3 NLRC5 NMI NPHP3 NPRL3 NQO2 NRDE2 NUCKS1 NUDCD3 NUP43 NUTF2 ODF2L ORMDL2 ORMDL3 OSBPL8 PA2G4 PANK2 PAPSS1 PARK7 PCMT1 PDCD1 PDGFD PEX13 PGS1 PHF5A PIK3C2A PIM3 PIN1 PLD4 PLEKHO1 PLEKHO2 PNKD POLR1D POLR2E POLR3H PPHLN1 PPIE PPIL3 PPM1M PPP1CB PPP2R5A PPP2R5C PPP3CA PPP5C PRDX5 PRDX6 PRKAB1 PRKCB PRORP PRXL2B PSMD3 PSTPIP1 PTDSS2 PTGER4 PTPN2 PTPN22 PTPRC PXK QDPR RAC1 RAD50 RAP1A RASGRP3 RBCK1 RBM6 RCHY1 RCN3 RETREG1 REX1BD RFT1 RGS14 RHNO1 RNASET2 RNF130 RNF145 RNF167 RNF24 RNF8 RPL10A RPL13 RPL22L1 RPL3 RPL37 RPL8 RPLP2 RPS10 RPS15A RPS18 RPS2 RPS23 RPS26 RPS7 RPS9 RTKN2 RTL10 RWDD3 SAR1A SBK1 SCAMP2 SCAMP3 SCRN2 SDF4 SENP7 SEPTIN1 SEPTIN2 SERPINB8 SESN3 SETD6 SFI1 SGF29 SKA2 SKAP2 SKP1 SLAIN2 SLAMF7 SLC15A4 SLC25A28 SLC26A6 SLC2A4RG SLC44A2 SLC4A7 SLC60A2 SLC66A2 SMDT1 SMIM19 SNRPC SP110 SP140 SP140L SPINT2 SPNS1 SPTLC2 SREBF1 SRP14 SRPK1 STMN3 STX4 STXBP2 SULT1A1 SUN2 SVBP SYNGR1 TACC3 TAF9 TAGAP TBCA TCTA TENT4B TES TMED5 TMEM120B TMEM123 TMEM258 TMEM259 TMEM80 TNFRSF14 TNFRSF18 TNFRSF1A TNFRSF4 TNNI2 TNPO3 TRAT1 TRIM38 TRMT112 TSPO TSTD1 TTC1 TTC3 TUFM TXNDC11 TXNL4A U2AF1 UBA52 UBA6 UBA7 UBASH3A UBE2B UBE2L3 UBE3B UBE4B UBTF USP8 VAMP2 VAMP8 WBP1L WDR6 WIPI1 ZBED11 ZBTB38 ZFP36L1 ZNF138 ZNF668 ZNF85 ZSWIM7
Column: mmc22.xlsx-Sheet1-Unnamed_1

Genes (442): ABCC5 ABCD3 ABCF2 ABHD10 ABHD11 ACACB ACAP1 ACOX1 ACSF3 ACSL6 ACYP1 ADAM15 ADAM17 ADCK2 ADCY7 ADPRM AFF3 AFG2B AHI1 ALOX5AP ALS2 AMT ANKRD36 ANKRD55 ANXA6 AP3S2 APOBR ARHGAP15 ARL17B ARPC1B ASPH ATG16L1 ATG4B ATIC ATP23 ATP5MK B3GNT2 BACH2 BANK1 BAZ2B BCR BEST1 BLK BLOC1S3 BMAL1 BOLA2 BRD7 BTG1 BTN2A2 BTN3A2 C11orf24 C8orf58 CALHM6 CARD8 CARD9 CASP7 CBX3 CCDC107 CCDC167 CCDC50 CCDC66 CCDC69 CCDC88B CCR1 CCR2 CD226 CD3G CD5 CD55 CD6 CD69 CD83 CDC14A CDK2AP1 CEBPZOS CENPM CFLAR CIB1 CISD1 CLCN7 CLN3 CLSTN3 CNOT1 CNOT11 COPB1 COX8A CPEB4 CR1 CSDE1 CSK CTLA4 CTNNB1 CTSC CTSH CXCR2 CYLD CYP4V2 DAP DAP3 DARS1 DAZAP2 DBI DBN1 DCBLD1 DDX17 DDX6 DDX60L DEAF1 DEMA1 DEXI DGKQ DHFR DHRS4L2 DHX58 DLD DNAAF5 DNASE2 DR1 DRC8 DSTN DUS2 DYNLT1 EBPL EIF2A EIF3H EIF5A ELL EML3 ENDOD1 ENO1 ENTPD1 EPS15L1 ERAP2 ERICH1 ERP29 ERVK3-1 EXOC3 FADS1 FADS2 FAM117B FAM234A FAM53B FBXO34 FCER1G FCGRT FCRL3 FIS1 FLVCR1 FLYWCH2 GALC GBA1 GCC2 GDE1 GMEB2 GMPPB GNA12 GNB2 GNLY GPBAR1 GPR146 GPR65 GPX1 GPX4 GRAMD1A GSDMB H4C3 H6PD HAGH HEBP1 HM13 HMGB1 HMGN1 HMGN4 HSPBAP1 HTATIP2 HUS1 IAH1 IFITM3 IFNGR2 IKZF3 IL12RB2 IL18R1 IL2RA IL6 IP6K2 IQGAP1 IRF3 IRF4 IRF7 KCTD10 KDELR2 KGD4 KLF13 KLRD1 KLRG1 KMT5C KRT10 L3MBTL3 LAMB1 LAPTM5 LFNG LGALS9 LIMA1 LIME1 LINS1 LITAF LLGL2 LPIN1 LRRC25 LRRC75A LRRK2 LSP1 M6PR MANBA MAP3K12 MAPK3 MAST3 MAX MCM6 MCMBP MDM2 MDM4 MED29 MED8 MEI1 METRN MGAT1 MIER1 MKRN1 MKRN2 MLF2 MMEL1 MMP24OS MRPL19 MRPL20 MRPL4 MRPL51 MRPS18C MSRA MYADM MZT2A NAAA NAGA NAP1L4 NBN NCF4 NDFIP1 NDUFA6 NDUFB2 NEIL2 NFE2L3 NLRC5 NMI NPHP3 NPRL3 NQO2 NRDE2 NUCKS1 NUDCD3 NUP43 NUTF2 ODF2L ORMDL2 ORMDL3 OSBPL8 PA2G4 PANK2 PAPSS1 PARK7 PCMT1 PDCD1 PDGFD PEX13 PGS1 PHF5A PIK3C2A PIM3 PIN1 PLD4 PLEKHO1 PLEKHO2 PNKD POLR1D POLR2E POLR3H PPHLN1 PPIE PPIL3 PPM1M PPP1CB PPP2R5A PPP2R5C PPP3CA PPP5C PRDX5 PRDX6 PRKAB1 PRKCB PRORP PRXL2B PSMD3 PSTPIP1 PTDSS2 PTGER4 PTPN2 PTPN22 PTPRC PXK QDPR RAC1 RAD50 RAP1A RASGRP3 RBCK1 RBM6 RCHY1 RCN3 RETREG1 REX1BD RFT1 RGS14 RHNO1 RNASET2 RNF130 RNF145 RNF167 RNF24 RNF8 RPL10A RPL13 RPL22L1 RPL3 RPL37 RPL8 RPLP2 RPS10 RPS15A RPS2 RPS23 RPS26 RPS7 RPS9 RTKN2 RTL10 RWDD3 SAR1A SBK1 SCAMP2 SCAMP3 SCRN2 SDF4 SENP7 SEPTIN1 SEPTIN2 SERPINB8 SESN3 SETD6 SFI1 SGF29 SKA2 SKAP2 SKP1 SLAIN2 SLAMF7 SLC15A4 SLC25A28 SLC26A6 SLC2A4RG SLC44A2 SLC4A7 SLC60A2 SLC66A2 SMDT1 SMIM19 SNRPC SP110 SP140 SP140L SPINT2 SPNS1 SPTLC2 SREBF1 SRP14 SRPK1 STMN3 STX4 STXBP2 SULT1A1 SUN2 SVBP SYNGR1 TACC3 TAGAP TBCA TCTA TENT4B TES TMED5 TMEM120B TMEM123 TMEM258 TMEM259 TMEM80 TNFRSF14 TNFRSF18 TNFRSF1A TNFRSF4 TNNI2 TNPO3 TRAT1 TRIM38 TRMT112 TSPO TSTD1 TTC1 TTC3 TUFM TXNDC11 TXNL4A U2AF1 UBA52 UBA6 UBA7 UBASH3A UBE2B UBE2L3 UBE3B UBE4B UBTF USP8 VAMP2 VAMP8 WBP1L WDR6 WIPI1 ZBED11 ZBTB38 ZFP36L1 ZNF138 ZNF668 ZNF85 ZSWIM7
Column: mmc22.xlsx-Sheet1-Unnamed_2

Paper: PMC12008810
